Gene lists read by software from the paper's tables and supplementary files (Rummagene). Names were converted to human gene symbols, whatever the organism studied; row order is not kept.

Genes (10): ARPC4 BRK1 EGLN2 GPX1 HLA-B HLA-DMB HLA-DPA1 LILRA2 TSTD1 TWF2
Column: 41598_2023_Article_50600.nxml--Ensembl_ID
Caption: 2D. We computed the F-statistic to measure this variability (Supplementary Material 2). We found 3**1**  Statistical analysis of significant biomarkersENSG00000266422ENSG00000242574ENSG00000256618ENSG00000265150ENSG00000234745ENSG00000241553ENSG00000256514ENSG00000231389ENSG00000239998ENSG00000234741ENSG00000247596ENSG00000215845ENSG00000269858ENSG00000233276ENSG00000245910ENSG00000227097ENSG00000254999ENSG00000260592

Genes (9): ARPC4 EGLN2 GPX1 HLA-B HLA-DMB HLA-DPA1 LILRA2 TSTD1 TWF2
Column: 41598_2023_50600_MOESM5_ESM.xlsx-Figure5_Table_WBD-Gene_Names
Caption: Supplementary Information 5

Genes (5): BRK1 GPX1 HLA-B HLA-DPA1 LILRA2
Column: 41598_2023_50600_MOESM5_ESM.xlsx-Figure5_Table_WBD-Unnamed_4
Caption: Supplementary Information 5

Genes (689): ABHD17A ABTB1 ACTB ACTG1 ADGRE5 ADIPOR1 AGTRAP AHSP AIF1 AIP ALAS2 ALDOA ALKBH7 ALOX5AP ANAPC16 ANP32A ANXA1 ANXA11 AP2S1 APOBEC3A APRT ARF5 ARHGAP4 ARHGAP9 ARHGDIB ARL6IP4 ARLN ARPC1B ARPC2 ARPC3 ARPC4 ARPC5 ARRB2 ASAH1 ATF4 ATP5F1A ATP5F1B ATP5F1D ATP5F1E ATP5IF1 ATP5MC2 ATP5MC3 ATP5ME ATP5MF ATP5MG ATP5MJ ATP5MK ATP5PB ATP5PD ATP5PF ATP5PO ATP6V0B ATP6V0C ATP6V0E1 ATP6V1F AUP1 B2M BABAM1 BACC1 BAG1 BAX BBLN BCL2A1 BID BLOC1S1 BLVRB BNIP3L BRI3 BRK1 BSG BST2 BTF3 BUD31 C12orf57 C19orf38 C19orf53 C1orf162 CALM1 CALM2 CALM3 CARD16 CARHSP1 CARS2 CASP1 CASP4 CCND3 CCNI CD14 CD300A CD37 CD3D CD44 CD48 CD52 CD53 CD63 CD74 CD99 CDA CDC34 CDC42SE1 CDKN2D CFD CFL1 CFP CHCHD10 CHCHD2 CHD2 CIRBP CKLF CLC CLEC4A CLEC4E CLIC1 CMTM2 CNBP CNN2 CNPY3 COMMD6 COPE CORO1A COTL1 COX4I1 COX5A COX5B COX6A1 COX6B1 COX6C COX7A2 COX7C COX8A CRIP1 CRTAP CSF3R CSNK2B CST3 CST7 CSTA CTDNEP1 CTDSP1 CTSB CTSD CTSH CTSS CTSZ CUTA CXCR1 CXCR2 CYBA CYBC1 CYTH4 DAD1 DAZAP2 DBI DDX39B DDX5 DEDD2 DEFA1 DEFA3 DMTN DNAJC4 DPM2 DPP7 DRAP1 DUSP1 DYNLL1 DYNLRB1 DYNLT1 ECSIT EDF1 EEF1A1 EEF1B2 EEF1D EEF1G EEF2 EFHD2 EGLN2 EIF1 EIF3D EIF3E EIF3F EIF3G EIF3H EIF3K EIF3L EIF3M EIF4A1 ELOB ELOF1 EMC3 EMP3 ENO1 ERGIC3 ERP29 EVI2A EVI2B FAM89B FAU FBL FBXO7 FBXW5 FCER1G FCGR2A FCGR3B FCGRT FCN1 FFAR2 FGR FIS1 FKBP1A FKBP8 FLOT1 FPR1 FRAT2 FTH1 FTL FUNDC2 FXYD5 GABARAP GAPDH GBP2 GCA GFUS GLIPR2 GLRX GLUL GMFG GNAI2 GNAS GNB2 GNG10 GNG5 GNLY GPSM3 GPX1 GPX4 GRINA GRN GSTK1 GSTO1 GSTP1 GTF3A GUK1 GYPC GZMA H2AZ1 H2BC12 H3-3A H3-3B HAGH HBA1 HBA2 HBB HBD HBG1 HBG2 HBM HBQ1 HCK HCST HIGD2A HINT1 HLA-A HLA-B HLA-C HLA-DMA HLA-DMB HLA-DPA1 HLA-DPB1 HLA-DQB1 HLA-DRA HLA-DRB1 HLA-E HLA-F HMGN2 HNRNPA1 HNRNPC HPS1 HSD17B11 HSPA8 ICAM3 IDS IFI27L2 IFI30 IFI6 IFITM1 IFITM2 IFITM3 IFNGR2 IGFLR1 IGSF6 IL32 IRF1 IRF3 ISCU ISG15 ISG20 ITGB2 ITM2B JAML JPT1 JTB JUNB KRTCAP2 LAMTOR1 LAMTOR2 LAMTOR4 LAMTOR5 LAPTM5 LBHD1 LCP1 LDHB LGALS1 LGALS3 LGALS9 LILRA2 LILRA5 LIMD2 LIME1 LITAF LMAN2 LRCH4 LSM10 LSM7 LSP1 LST1 LTAP1 LTB LY6E LYL1 LYZ MAF1 MAP2K2 MARCHF2 MAZ MCL1 MCRIP1 METTL9 MIEN1 MIF MIMS2 MNDA MRPL23 MRPL33 MRPL51 MS4A6A MSRB1 MVP MYL12A MYL12B MYL4 MYL6 MYO1F MZT2B NAA10 NAA38 NACA NAMPT NAP1L1 NCF1 NCF2 NCF4 NDUFA1 NDUFA11 NDUFA13 NDUFA2 NDUFA3 NDUFA7 NDUFB10 NDUFB11 NDUFB2 NDUFB3 NDUFB4 NDUFB7 NDUFB8 NDUFB9 NDUFS5 NEDD8 NFE2 NINJ1 NKG7 NME1-NME2 NOP10 NOP53 NOSIP NPC2 NPM1 NRGN NUP214 OAZ1 OST4 OXA1L PABPC1 PARK7 PCBP1 PCBP2 PCGF5 PDZK1IP1 PET100 PF4 PFDN5 PFN1 PGD PGLS PHB2 PHOSPHO1 PI3 PILRA PLAAT4 PLAC8 PLEKHO1 PLP2 PNRC1 POLD4 POLR1D POLR2J POLR2L PPBP PPDPF PPIA PPIB PPM1M PPP1CA PPP1R18 PRDX2 PRDX5 PRDX6 PRELID1 PRR13 PSAP PSENEN PSMA6 PSMA7 PSMB10 PSMB4 PSMB8 PSMB9 PSMD4 PSME1 PSME2 PSMF1 PTEN PTMA PTPN6 PTPRCAP PYCARD QARS1 R3HDM4 RAB24 RAB5IF RABAC1 RAC1 RAC2 RACK1 RBM38 RBP7 RFXANK RGS10 RGS19 RGS2 RHOA RHOC RHOG RILP RNASEK RNASET2 RNF130 RNF167 RNF181 RNPEPL1 ROMO1 RPL10 RPL10A RPL11 RPL12 RPL13 RPL13A RPL14 RPL15 RPL17 RPL18 RPL18A RPL19 RPL21 RPL22 RPL23 RPL23A RPL24 RPL26 RPL27 RPL27A RPL28 RPL29 RPL3 RPL30 RPL31 RPL32 RPL34 RPL35 RPL35A RPL36 RPL36A RPL36AL RPL37 RPL37A RPL38 RPL39 RPL4 RPL41 RPL5 RPL6 RPL7 RPL7A RPL8 RPL9 RPLP0 RPLP1 RPLP2 RPS10 RPS11 RPS12 RPS13 RPS14 RPS15 RPS15A RPS16 RPS17 RPS18 RPS19 RPS19BP1 RPS2 RPS20 RPS21 RPS23 RPS24 RPS25 RPS27 RPS27A RPS29 RPS3 RPS3A RPS4X RPS5 RPS6 RPS7 RPS8 RPS9 RPSA RTRAF RUNDC3A S100A10 S100A11 S100A12 S100A4 S100A6 S100A8 S100A9 S100P S1PR4 SARAF SAT1 SDHB SEC11A SEC61B SECTM1 SELENBP1 SELENOF SELENOK SELENOT SELENOW SELL SELPLG SEM1 SERF2 SERPINA1 SF3B5 SH3BGRL3 SHARPIN SHISA5 SHKBP1 SKP1 SLC11A1 SLC25A3 SLC25A37 SLC25A39 SLC25A5 SLC25A6 SLC2A4RG SLPI SMDT1 SNCA SNF8 SNRPD2 SPI1 SPSB3 SRGN SRP14 SSNA1 SSR2 SSR4 ST6GALNAC4 STARD10 STMP1 STRADB STX10 STXBP2 SUB1 SUMO2 SUPT4H1 TAF10 TAGLN2 TALDO1 TBC1D10C TBCA TCIRG1 TESC THEMIS2 TIMP1 TKT TLE5 TMA7 TMBIM4 TMBIM6 TMEM219 TMEM258 TMEM59 TMSB10 TMSB4X TNFRSF10C TNFRSF14 TNFRSF1A TNFSF12 TNIP1 TOMM6 TOMM7 TPI1 TPT1 TRAPPC1 TRAPPC5 TREM1 TRIR TRMT112 TSC22D3 TSPO TSTD1 TUBA1A TUBA1B TUBA4A TWF2 TXN TYMP TYROBP UBA52 UBALD2 UBB UBC UBE2B UBE2D3 UBL5 UBL7 UBXN1 UBXN6 UFC1 UNC119 UQCR10 UQCR11 UQCRB UQCRH UQCRQ USF2 UXT VAMP8 VASP VIM VMP1 VNN2 VPS28 VPS29 VSIR VTI1B WDR45 WDR83OS XPO6 YBX1 YBX3 YPEL3 ZDHHC12 ZFP36 ZYX
Column: 41598_2023_50600_MOESM3_ESM.csv--Ensembl_ID
Caption: ROC-AUC and weighted average F1 scores for each algorithm are provided in Supplementary Material **3**  Supplementary Information 3

Paper: PMC10762256
